Paper: PMC12956883
Gene lists read by software from the paper's tables and supplementary files (Rummagene). Names were converted to human gene symbols, whatever the organism studied; row order is not kept.

Column: pnas.2528655123.sapp.pdf-13-Unnamed_0
Genes (9): FAU, HTR1E, RPS23, RPS24, RPS25, RPS26, RPS27, RPS28, RPS29
